Paper: PMC13557447
Source: Rummagene, which extracts columns of genes from supplementary tables. Genes are given as human symbols even where the study used another organism, and not in the table's order.

Column: 1984-3143-ar-23-3-e20260003-suppl.pdf-0-Unnamed_1
Genes (17): ANKFY1 AUTS2 BDP1 FBXW11 GRIA1 KDM6B MAZ NAA35 PARP8 PPP2R2B RANBP10 RELL2 REPS1 SLC7A6 SUN1 TMEM201 ZNF236

Column: 1984-3143-ar-23-3-e20260003-suppl.pdf-1-SORT1
Genes (24): AGO4 BPTF CIPC DDAH1 ETV1 KCNK5 MANEA MAP4K4 MIDEAS MPPED1 NEK7 PDCL2 POT1 PPFIA4 PTPRM RALGAPA1 RC3H2 SEMA6A SENP6 SETX TMED8 TTYH2 ZBTB6 ZNF292

Column: 1984-3143-ar-23-3-e20260003-suppl.pdf-2-POMGNT1
Genes (22): BIRC6 BLTP3B CCNT2 CPAMD8 DENND11 DPP9 FYCO1 GABPB2 HBE1 KIDINS220 NSD3 PTPRF PUM2 RBKS RRAS2 SAP130 SDC1 SETD5 SLC4A7 TEAD1 ZNF35 ZNF699

Column: 1984-3143-ar-23-3-e20260003-suppl.pdf-3-LZTS3
Genes (23): ACVR1B ARHGAP19 ATP6V1H CDK18 GABPA GOLGB1 KANSL2 KNL1 NCKAP1 NEURL1 NF2 PDLIM1 PDLIM5 PPM1F RAPGEF4 RHBDD1 SCAF11 SEMA4G TOMM70 TRIP12 USP13 ZC3H11A ZNF609
